Paper: PMC12134351
Source: Rummagene, which extracts columns of genes from supplementary tables. Genes are given as human symbols even where the study used another organism, and not in the table's order.

Column: 41598_2025_4679_MOESM1_ESM.pdf-0-DEGs_name
Genes (21): ACADM, AGTR1, BTN3A2, CCL5, CD248, CR2, CX3CR1, FTCD, GATM, GIMAP6, HOXB6, MGLL, MNDA, NR4A1, OAS1, P2RY13, PLS1, SLCO2A1, SPINK1, TFCP2L1, TNFSF10

Column: 41598_2025_4679_MOESM1_ESM.pdf-0-Unnamed_0
Genes (20): ATF3, AVPI1, CA2, CCRL2, CXCR4, DEFB1, EGF, GATA6, HBA2, LRRC32, LTF, NFIL3, NR4A2, PHLDA2, PLK2, PTPRE, SLC22A4, THBD, TRIB1, ZNF331

Column: 41598_2025_4679_MOESM1_ESM.pdf-1-mRNA
Genes (8): ATF3, CCL5, CX3CR1, CXCR4, EGF, NR4A1, THBD, TNFSF10

Column: 41598_2025_4679_MOESM1_ESM.pdf-2-RBM47
Genes (9): CHTOP, EIF4E, HNRNPA2B1, IGF2BP3, RBFOX2, RBM10, RBM47, YBX1, YTHDF3

Column: 41598_2025_4679_MOESM1_ESM.pdf-2-ATF3
Genes (5): ATF3, CXCR4, EGF, NR4A1, THBD
